Gene lists read by software from the paper's tables and supplementary files (Rummagene). Names were converted to human gene symbols, whatever the organism studied; row order is not kept.

Genes (33): ACVR1C, ADAM23, ADM, APLN, BACH2, CELSR1, COL19A1, ELOVL4, FA2H, FGF9, GALNT14, GLIS2, GRB10, HAS3, HLF, HOXA9, INHBB, LRRC4, NACC2, NIPAL4, NR6A1, NRG1, PALM2AKAP2, PLEKHG1, RALGPS2, SH3PXD2A, SIPA1L2, SLC22A23, TSLIG3B, TTC28, UGT8, WNT7A, ZSWIM5
Column: WJP-13-36.nxml--Unnamed_1
Caption: by combinations with miRNAs in MDD, we constructed a ceRNA network based on the GSE768**2**  The forty-three differentially expressed_mRNAs and differentially expressed microRNA pairs identified in this studyFAM98BADMINHBBFA2HHOXA9GRB10UGT8ACVR1CCOL19A1TTC28HAS3SLC22A23ADAM23NACC2SH3PXD2ACELSR1PLEKHG1ZSWIM5AKAP2HLFFGF9GLIS2SIPA1L2WNT7ANRG1LRRC4APLNBACH2NIPAL4NR6A1GALNT14ELOVL4RALGPS2

Paper: PMC10011943
